Paper: PMC4271309
Gene lists read by software from the paper's tables and supplementary files (Rummagene). Names were converted to human gene symbols, whatever the organism studied; row order is not kept.

Column: jam0116-1369-SD1.pdf-0-Unnamed_4
Caption: HF183 marker genome equivalents (GE 100 ml−1) in Kranji Reservoir and catchment samples collected in January 2009 (a) and July 2009 (b). *denotes samples with HF levels below detection (i.e. <150 GE 100 ml−1). Sample and colour codes: undeveloped area (U) (purple bars), farming/horticultural area (F) (green bars), residential area (R) (orange bars), Kranji Reservoir (K) (blue bars). Error bars correspond to standard deviations calculated through uncertainty propagation
Genes (9): F5, ATP5PF, F3, F7, F10, F8, F11, GPR17, F9
